Gene lists read by software from the paper's tables and supplementary files (Rummagene). Names were converted to human gene symbols, whatever the organism studied; row order is not kept.

Genes (6): CD47, CSF2RA, CXCR2, CXCR4, PDE5A, TNFRSF10B
Column: CTM2-14-e1599.nxml-TABLE_1-Targets

Paper: PMC10918741
